Paper: PMC13723114
Gene lists read by software from the paper's tables and supplementary files (Rummagene). Names were converted to human gene symbols, whatever the organism studied; row order is not kept.

Column: 10020_2026_1655_MOESM1_ESM.xlsx-TargetScanHuman_8_0-Ortholog_of_target_gene
Genes (185): IGF2R, SYT1, RIMOC1, ROBO1, RPS15, BRD4, HSPA4L, LRRC15, NOVA1, FBXW2, C9orf40, HIPK3, STRBP, CELF2, TLCD5, CRKL, REL, ZNF24, SLCO3A1, PIP5K1B, SMTNL2, PRX, SP8, LIN7A, CELF1, KDM2B, DNAJB14, TDRKH, NUMB, SLC39A1, POFUT3, MOSMO, JAZF1, QKI, WASF2, MAN1C1, TCF21, CD80, EIF5A2, LRRC8B, PTPRA, TMEM216, IGSF1, SLAMF8, STC1, GSTM4, GJC1, GOSR1, NLE1, TMEM33, ZBTB8B, DNAL1, CNOT6L, TLR3, NAIF1, MYT1, KLF7, FZD1, CD28, SOX5, RNASEL, HOXA13, PER1, GARRE1, MMP16, SLC66A2, DCP1A, SRRD, XIAP, KIF24, SLC10A3, KMT2D, EIF4G2, ZFYVE1, LTB, SKAP2, SLITRK3, TMEM120B, TNIK, PRRC1, CDKN2AIP, ESS2, SMAD4, PAK3, MIDEAS, STAU2, ITM2B, USP3, RNF4, PHOX2B, KCNK10, USP44, KIF26B, RFX7, DOT1L, ZBTB2, RCSD1, SEMA3G, MED1, ARMC8, GDNF, DCX, PDIA3, CRNKL1, RUNX1T1, BTG2, HIC2, SAMD10, CDON, ZFAND2B, GRID1, DUSP16, SIAH2, PGP, LSM11, TASOR, MYO5A, KLF4, DEPTOR, LCOR, UBE2G1, PRCP, ZNF512B, RSPO2, PIK3CB, SORT1, EHF, SEC23IP, AMN, MAFF, KPNA6, TRAF6, ZNF367, RBM3, RPAP2, CDKAL1, BCORL1, SAMD8, MYO6, KCND3, BAG1, LIPA, LIN28A, NSD1, TM9SF2, ACYP2, CASK, MYBL1, NRP2, FBXO28, DLGAP2, LCP2, NF2, SCN1A, ZNRF3, FAM169A, SNX22, KCTD15, CDS1, HNRNPD, VASN, CUL4B, ZNF532, PTGFRN, VPS52, SCN3B, TAF9B, UBXN7, RARB, SPI1, NPAS4, BEND4, AR, SMARCA5, DENND2B, TP53RK, IRAK1, VTI1B, ABL2, RIPOR2, NLGN1, ERBB4, POLR3H, IST1, PPP1R11

Column: 10020_2026_1655_MOESM2_ESM.xlsx-Open_Targets_Platform-Research-Unnamed_0
Genes (1404): FCGR2A, AQP2, CAV1, GABRE, OS9, CYP4F3, TRAF1, GSK3B, ADRA1A, GCG, GJB1, TRPV1, AXL, IL33, DLX6, CCN2, CD79A, HLA-C, DNASE1, USP25, APOB, SLC34A1, ANXA2, PLG, NPC1L1, PLA2R1, TIGIT, RELB, REN, CX3CR1, VDR, ACHE, TGIF1, SLC36A2, MT-CO1, ADRA1D, UBR5, SIRT5, CNR1, EIF2AK2, MGAM, HK1, CLU, VIM, PDC, RETN, MAP1LC3A, SYVN1, SLC4A2, PRKCE, OGA, DDT, CASP3, MMP9, WNK2, RENBP, TRIB1, TIMP3, DOK3, PLK2, PTMA, C1orf146, AKT3, F2R, SIRT6, AZGP1, SLC25A24, DAPK1, RCAN2, GSTM1, XDH, FTO, SHROOM3, WBP2, SLC34A3, TNFSF13B, TCL1B, ANO1, MAP3K7, RUNX1, SOX11, CFTR, MET, PANX1, EHBP1L1, LGALS3, MAP2K1, CDK6, ELF3, TKT, GGTLC1, TNNI3, ISG15, NOX4, BNIP3L, JADE1, ADORA2A, SELE, SLCO1B1, SH3YL1, S100A4, ADM, GC, ACKR1, CP, USF2, EGFR, FAM3A, STAT3, CAMP, ELANE, HDAC3, FGF21, DUSP5, STAT5B, PABPC1, STAMBP, APOM, BGN, HIBADH, TET1, SLC31A1, LGALS8, SLC12A1, ETS1, SDC4, ISG20, EZH2, ADRA2C, ATG9A, MRTFA, MUC1, KITLG, FHL2, NPS, OSM, SLCO2A1, TCF7L2, TBXAS1, ADCY1, PCSK1, SLC2A9, GNRH1, TBX1, GAST, CIRBP, PPP1R15A, BCL3, PON1, ATG16L1, TCHP, CDYL, LAMB2, PHLDA1, CDH17, IL22, KNG1, SCUBE2, GPX3, TNFRSF11A, AGXT2, MTFP1, CDC20, CXCL8, LIPC, MDH2, FOXO3, TBXT, IL1A, MAGED2, SOST, ADRB2, CSNK2A2, HPRT1, APOA5, PDE4D, SIRT3, DCN, PHLPP2, TRIM21, PDK1, SLCO2B1, PDE4C, CYCS, IGF2BP1, APEX2, ANGPT2, HOXD10, LEP, COMT, FTH1, GPSM1, ROCK2, PTGER1, B2M, STC1, BRCA1, AFP, LNPEP, KLF2, GABRA2, ANGPTL7, TRAF6, CDH13, AVPR2, CYBA, GPT, MLKL, CD28, NOD2, AHSG, PRKN, ZMYND8, ATP5PB, ZC3H12A, APOA4, HNF1B, PCBD1, RBMS3, STMN1, HAUS3, FFAR4, GPR55, STAT1, GSK3A, ACSS1, GABRA3, SENP3, ESAM, POMC, STX3, IDH2, CTSD, IGFBP3, EDNRA, MBTPS1, VWF, DNTT, SMAD3, SPDL1, LTBP4, GNAS, GABRB2, BLOC1S1, HLA-B, ORM1, MYL12B, SELENOP, PLXNA2, GABRA1, GCM1, FCGR2B, DGKE, BID, CNR2, ANPEP, MB, PDE8B, HIPK2, GAL, SLC22A6, GABRQ, KCNK3, CBLC, GDF11, CETP, GSN, WFDC2, CAMK4, LRP1, CLDN2, CD24, GM2A, IL36R, SOCS1, BRD4, IL1B, TNNT2, UBE2E3, NR1D1, RACK1, IPMK, IL4, IFT88, LAP3, CAD, COMP, MTURN, TNF, ANXA1, CST3, BAX, AGTR2, MST1, HPGDS, TRIP13, PFKFB2, GRN, CD44, DDIT3, DAO, CDKN2C, NFKBIA, MT1E, KANK2, YBX3, LCP2, APOE, AIM2, INSR, FST, GSTP1, ACSS2, IGFBP2, MT-CO3, IHH, PRMT1, TFF3, PLAUR, IL2, BTG3, ANXA5, ESRRG, FABP3, ACOD1, GSDME, GH1, HSPA5, PHF14, HAMP, CASP4, PTGS1, CCR1, RASAL1, PDE9A, HMGCR, JMJD6, DNMT3B, IGF2BP2, GABRB1, EPOR, PDE4A, VTN, GABRA6, CDKN3, LOX, CCL5, GPX1, MPL, CXCR1, GJA1, NINJ1, CXCL9, PPM1D, PTBP1, IGFBP7, IL1R1, C1QTNF6, WIF1, SLC5A4, MMP10, FGFR2, TLR9, NQO1, DLL1, KL, HKDC1, GATM, ANGPT1, PKM, CD38, HMOX1, TUG1, CPQ, FABP2, PARK7, HP, NES, CFHR1, CTSA, AHR, ADAM17, VEGFA, CUBN, TYR, NFIL3, KAT7, PDE7A, NR5A1, TAX1BP3, LMO2, CDK2, CXCL2, LTB4R, RRBP1, FOXM1, IL7, NOX5, AQP5, LRIG1, ITK, CHRNA7, DNM1L, CD300LB, PHB2, SLC22A5, AHSP, ANG, SMG1, ERRFI1, AZU1, OAT, BNIP3, MAP3K8, CCL7, FOXA1, SLC22A8, GABRA4, IFNA2, CD68, VDAC1, ACSM3, SFN, PAX2, NEU1, DROSHA, ACKR3, KLF4, PLIN2, ADGRG6, CEBPB, PROM1, ADORA2B, CXCL14, CKM, PAXIP1, STX2, NOS3, GRPR, PDE6H, TAB3, NOS1, THBS1, PDGFRB, YTHDF1, IL18R1, DAXX, DUSP2, FGR, VIP, IL36A, P2RX7, CCT4, TNIK, GAD1, SESN2, C16orf82, FBXO32, CD34, TBX21, NR4A1, CBLIF, FGF2, ADRA1B, HDAC9, PADI4, EGR1, HSPB1, MGST2, GPER1, PDE10A, CLIC4, XPO1, PLAT, SOAT1, RUBCN, WWC1, H2AX, FMO5, MDM4, IL9, MMP8, EED, POU2F2, PCSK9, FGA, SGCG, CDH2, JAK2, TREM1, BIRC5, TXN, CLEC4F, NCOA4, ACSF2, NPY, SERPINA1, NPPA, XBP1, DRD4, TNFAIP6, MC1R, SMN1, GDF15, S100A16, ROBO4, ABCD1, JAM3, SIGIRR, ASAH1, IREB2, NDUFB8, STX1A, PTGIS, PDE3B, CYP2C9, ADH1A, CDKN1A, EDN1, KLF5, ACE2, SLC8A1, PDE1A, KAT2B, IL34, TCP1, HPGD, LRP2, MFSD2A, CSF1, MSC, ADSL, C5AR1, CXCL1, OLR1, IL15, AKT1, RAD50, OTUD5, RGS4, LRRK2, BDKRB1, TP53RK, SPHK1, ZNF609, CPE, UMOD, BCL2, IFNG, TIMP1, TGFB2, SLC9C1, WT1, MRPL12, DNMT3A, CRP, PPP2R2D, CHKA, MSRB3, NR1I2, GLP1R, TACSTD2, TMSB4X, JUN, TSPO, AGT, ELAVL2, CD46, SOD3, PRDX1, TNFRSF1A, S100B, S100A8, HYOU1, ATG5, GABRP, ERBB2, RAG1, SIRPA, PTX3, TPP1, GDI1, PDE6B, TRPC6, PAX8, PPP6R3, CASP5, PTGDS, GFAP, MAP3K5, AQP11, ALK, PIK3C2A, EPAS1, MAP2K6, IL13, CGAS, CCR2, F10, DUSP3, KCNN4, S100A6, MAN1C1, LCN2, ADIPOQ, HDAC6, LMNB1, ERBB4, PROC, DMP1, PKD2, CAT, IGFBP1, BCHE, TG, TLR7, STING1, SP3, CD4, AVPR1B, IRF1, WNT4, ATP4A, SLPI, CCR5, ADORA3, NFE2L2, APRT, APOL1, ACTA1, HTRA2, SELENBP1, LGALS1, GREM1, WWP2, GPLD1, PPARG, IGF2BP3, PDE8A, TTC3, GCLC, SMYD2, CISD1, SERPING1, SRC, CFH, SOCS3, ESR1, RNLS, AREG, SDC1, USP10, F2, AGER, SMAD7, ABCG2, ZNF644, GSDMD, VNN1, LPL, SLC6A6, PDE1B, PDE3A, AOPEP, ATF7IP, PIDD1, ATG7, NPM1, TMEM33, COMMD5, WNT5A, NFIC, PDE6C, GRP, SOD2, IRF8, WNT1, PHGDH, CDH1, LRG1, CAPN1, DECR1, RIPK1, PGR, USP36, DKK3, AVP, CD59, LIFR, ITGB2, IRF3, SLC5A1, KCNK10, CAV2, IL31RA, MYH9, IL16, GEN1, MDFI, PDCD4, GPD2, ATF4, DDOST, TRIM3, TRPM7, IGF1R, CLCNKB, TGM1, TTC36, A2M, ENO2, GUCY1B1, APLN, TOMM20, THBD, CD274, MBD2, TNFRSF10B, SLK, MYL9, SLC9A3, NFAT5, FN1, GZMB, FZD7, UGCG, GAL3ST1, CDKL1, CSF3, PKD1, TRIM63, ITGAE, TTR, KIT, HSPA8, PTGS2, MRE11, QPRT, ADCY10, ALDH2, NOG, HSP90AA1, NCF2, LUM, S1PR1, PRTN3, SULT1E1, INHBE, KCP, ANGPTL4, DRD2, ILK, CYP2J2, TLR4, CALCA, GPX4, DPP3, SENP1, BCL2L1, TREH, TRIM36, MAP3K3, CSF2RB, PRL, AATF, FUT1, RORC, HRH2, PDE6D, BAK1, ANXA3, TNC, PENK, TMBIM6, ODC1, GABRG1, PIK3CG, SRSF7, KMO, TNFRSF12A, NLRP1, FOLH1, CCL3, KLF10, C4A, SELENOT, RXRA, AQP4, PDE6A, MC3R, LPO, A4GALT, FGFR3, MBL2, TLR3, CTSB, FBLN7, SUCLG2, UBE2D2, DRD1, GRB2, HPSE, OIP5, CCL4, UCP2, TNFRSF17, CDKN2A, RNASE1, BMP7, CD40, CSAD, MAFB, OXT, DDI2, FNDC5, ADCYAP1, NPPC, ALB, NR3C2, CCND1, TNFSF12, IL20, TNFSF14, ERBIN, HIPK1, MAP1LC3B, APEX1, MPO, PPIG, GABRD, PPARGC1A, DEPTOR, VASH1, GZF1, NFU1, TSC22D3, SERPINC1, CST4, SGCB, CHI3L1, BRAF, UBL4A, NLRC5, MMP19, PTAFR, PDE4B, SHH, SMAD2, PCLAF, FIS1, HDAC2, IGF1, ALPL, CFB, ADRB3, IKBKB, KLK4, ADAMTS13, TLR1, CACNA1H, PRKCD, ABCB1, POSTN, FLT3, CYBB, NUCB2, RBP4, COL4A3, JAML, C3, OSMR, HDAC4, MRC1, ERN1, IFNA1, DDX5, EGF, CYP1A1, GPRC5B, CLTRN, RB1, CIPC, LPA, SERPINE1, H3C12, SLC14A1, SELP, TNFSF11, IL24, PPFIA1, NFKB1, TM7SF2, SEMA3C, PDHA1, CPT2, TGFB1, PSTPIP2, KEAP1, MFN1, UFL1, ZHX2, HNF4A, NLRP6, SPP1, MYOM2, FGF10, LGALS9, PIGR, NPTXR, MGP, CARD9, AIFM2, VCAM1, PTPA, G3BP1, TNFSF10, NOSTRIN, CD163, MUC5AC, CCL20, IL18, LY96, CCL14, MAPK1, LYVE1, CFI, ADRA2A, LIF, IL1RAPL1, SULT1A1, GOT1, CYP3A4, PLAU, TPO, STUB1, VASH2, TJP1, KLK3, SLC22A12, IDO1, YBX1, PICK1, IRF4, TNNC1, ITGA4, EIF2AK3, HGF, CLEC7A, TNFAIP3, ADRA2B, JAG2, SLC7A11, CD47, TNFRSF13C, KDM4C, PF4, FABP7, MTOR, ITPR1, NCF1, RPS19, EPHA2, RAB10, DPYSL3, CXCL12, UTS2R, METTL3, VKORC1, F2RL3, PTP4A2, NLRP3, ACSL4, APELA, YY1, NHERF1, IL6R, CASP8, MYC, ALDH7A1, ZBTB7A, FOXQ1, CASP1, NDUFAF1, ATP6AP2, NCOA2, ATM, APOA1, LRRC3, MFN2, TXNIP, GOT2, NPHS2, MAPK9, APAF1, EGLN1, ENPP2, HBG2, DHFR, CSF1R, FABP1, PDE6G, IL17A, PTGER2, TWIST2, NRL, UGGT1, CFL1, P2RY14, MIOX, FANCA, TSC2, SPHK2, RSPO3, SHMT1, UBXN11, NRP1, DNMT1, ATG4B, ASZ1, DPEP1, PLA2G7, HTR1F, ICAM1, KMT5A, RTN3, ASF1A, MTNR1A, PTH, MEN1, DDRGK1, PRDX6, F5, IL6, USP9X, CXCR2, TARDBP, PRDM9, TP53, EVX1, PPIA, ATP5MK, CREB1, DNM1, SCAF1, ITGAV, MME, TRIM26, ALPI, KEL, MAPK14, AVPR1A, BST1, CCL21, CCNP, LYZ, ROCK1, SLC25A6, KISS1, PDK4, CX3CL1, ORAI1, DOK4, COL1A1, HAVCR2, SLC5A2, HTR2A, NOS2, ATP12A, GRIN1, NPR2, KIN, WEE1, MMP7, TEK, S100A12, NPPB, CD8A, PHLDA3, PDCD1, KLF15, TFAM, CSTB, IL10, SF3B2, GJB2, PDE7B, IFNB1, PTHLH, ADORA1, FABP4, GABRA5, FOXP3, SQOR, SCUBE1, SIGLEC7, TOLLIP, FSTL1, KHK, FBXW4, HEPH, TLR2, ESM1, JAK1, RIPK3, SAV1, SLC22A10, SERPINA4, KDM6B, TCEA1, CMA1, COL18A1, GHRL, ANGPTL3, AKR1B1, SLC22A2, NOX1, TIMP2, BSG, NR2F2, HAVCR1, FGF23, MRPS7, SOX9, RGCC, CDKL5, PINK1, KLK1, CA2, CSF2, HSPG2, GABRG2, PDE2A, CTSC, ABCC6, CXCR4, VSIG4, HLA-A, OLFM4, SIRT7, CXCL10, FXYD4, AOC3, MANF, CXCL16, PBK, AMBP, CCL2, FKBP5, DNAH8, WNT3A, DUSP7, NBAS, EIF4B, KCNK18, SEMA3A, LBP, MMP3, MEP1B, PDE5A, FUNDC1, IL18BP, MMP1, MYD88, NR1H4, EZR, ABL1, YARS1, OPTN, TCF3, GAS6, MDM2, MAPT, PCNA, VIL1, OXSR1, MTNR1B, TBXA2R, OMA1, LPIN1, TOP2A, ATP13A4, EGLN3, BBC3, MMP2, CUL3, SCG2, PPIB, PDE1C, KLHL2, BMP2, ABO, MAP3K15, LPCAT3, COL4A4, TRPM2, C1S, SIRT1, RALYL, TRIM72, SGK1, ADGRG3, CYP1A2, NCAM1, IDH1, UCP1, GSR, NT5E, IRF2, FGFBP1, PAFAH2, HLA-G, CTNNB1, RICTOR, TET2, KCNK9, THY1, RORA, NFATC1, DDR1, ABCC3, FANCB, TGFA, CFLAR, PIK3R1, PYGM, CD74, KLF9, GATA3, CYP2E1, VASP, FOXO1, MIF, IL2RA, ITGAX, ADO, LATS1, ECE1, FAS, HNMT, IMPA1, KCNIP4, ACTB, HSPA1B, SRSF2, SOX4, CD5L, STAT5A, PROCR, KLF6, IL17C, ENG, GSS, GABRG3, TSPYL2, CNN2, TFEB, CLIC1, CALB1, KDR, KCNJ1, KMT2B, PLOD1, EPO, CARM1, AGTR1, MDK, PPARA, HSP90AB1, DARS1, NPR1, FPR2, KAT5, KCNK2, ALOX5, DSPP, HIF1A, PARP1, LGMN, LTF, SETD2, MKI67, TLK1, PTGES, CLOCK, CA5B, EDNRB, ART4, SERPINA5, GLRA1, PRKDC, TH, RASGRP1, CD2AP, PRF1, MAPK3, LPAR2, SLC12A3, GATA2, SNAI1, IL19, SFTPD, BECN1, MGLL, DNAJC5, HDAC8, TRPA1, ITGAM, EPHX2, SAT1, EDA, ATF3, TNFRSF1B, SP7, IL20RB, P2RY4, ZEB2, IL12B, SLC47A1, NOTCH3, CCL27, NPHS1, HBEGF, PTGES2, AKR1A1, KCNA3, AQP3, PGF, UFM1, YTHDF3, PPARD, TNFRSF25, SERPINA3, ASXL1, CPSF4, PTEN, PKN1, HMGB1, F2RL1, KMT2A, SOD1, SIRT2, ACLY, CLEC1B, NFKBIZ, CBL, EP300, SLC40A1, FASLG, NUMB, BRWD1, GNMT, GAPDH, HSF1, CISH, CD40LG, FOS, HOXD13, SIK3, CXCL17, C5, GPNMB, TOX4, CCN1, SGK3, TWIST1, HDAC1, DUSP4, DPP4, AGXT, HIPK3, MAPK8, SCGN, NTN1, GABRB3, MCHR2, CLEC4E, FGF1, TMPRSS2, CDK4, PAPPA, LYN, SYK, CHEK1, ACE, TNFRSF11B, SPINK1, MAVS, ADK, CLCF1, GPRIN3, COLEC11, RUNX2, CD19, CYP3A5, IL11, TF, GPHA2, RASGEF1B, NTS, HPX, ARG2, NOTCH2, SALL1, CTSS

Column: 10020_2026_1655_MOESM2_ESM.xlsx-MalaCards_-_Genes_associated_wi-Unnamed_1
Genes (390): TBX18, XPNPEP3, TTR, GCG, FAS, CD79A, SMAD7, CDH1, ADAMTS13, IGFBP2, NPHS1, KIAA0319L, LCN2, AKT1, CHKB, DNAH8, CXCL12, CCL5, FZD4, PPIG, PCSK2, IGFBP1, PAX5, PLA2G7, MTHFR, CD86, FLNB, SIX1, WNT2, SOSTDC1, B2M, ILK, CCL3, LRP6, LCAT, NPPA, GC, MPV17, IGF2, RHOA, DMP1, MC4R, PKD1, JUN, GSR, PIK3C2A, HNF1B, C3, GPX3, CNDP1, TNFRSF1B, APOE, NRIP1, ITGB2, SMAD3, SLC22A6, HNF4A, DCN, SEC61A1, MME, CR1, MUC1, SOD1, CYP27B1, ZNF423, MXRA5, F2, SELL, APLN, CFTR, IGF1, HPRT1, IL6R, IFNG, PTGDS, PRKCA, FLT1, ADIPOQ, EDN3, IGF1R, MTOR, SLC5A2, HSPA1A, GLIS2, ITPR1, PPARG, PON1, PKD1L2, WNT7A, CD55, TNNT2, AGT, SOCS1, XYLT2, FNDC5, GSK3B, CD2AP, NPY, HMOX1, CMA1, NOX1, GADD45A, NPPB, WNT5A, RAC1, ENG, WNT3A, APOA1, CXCL8, CXCL10, UTS2, SERPINE1, PTPRC, HSPG2, EMP2, SOCS3, CYP3A4, DVL3, TSC2, NOG, FAT4, HNF1A, PRKCSH, PON2, IBSP, NOS2, IFT88, FZD1, HIF1A, NR1H2, PTH1R, COL4A1, BMP6, FCGR3A, MMP3, SOST, DSTYK, PRKAB1, AQP1, ECE1, SREBF1, HGF, IAPP, FCGR2A, CALCA, NQO1, LRP5, CD36, TGFB1, RET, CST3, ACE2, FGF23, DZIP1L, CXADR, NEK8, WNT2B, LEP, INVS, NAMPT, SGK1, FZD9, CISH, COL4A5, GFER, WNT4, H6PD, LYN, WNT10B, FZD7, ACE, HP, FGF7, TRPC6, HMGCR, NEK1, SERPINB7, UCP2, MYH9, C4A, PCSK1, DDIT3, ITGA8, APOB, KNG1, CD8A, TGFBR1, NR3C2, CHKA, BMP7, TIMP1, CD40LG, RNLS, GAS6, SCGB1A1, APRT, ESR1, EGFR, TULP3, WNT16, GATA3, MAPK8, WNT10A, HFE, CXCR4, AGTR2, EPO, NAGA, IL18, APOA2, RELA, INS, KIRREL1, CD46, ALB, SLC2A1, STING1, GHRL, ADM, PARP1, RBP4, SLC41A1, FYN, SLPI, PKD2L2, FGF2, INSR, G6PD, CBS, DVL2, FZD6, KCP, WNT11, CCN2, AGER, FGFR1, ADD1, WNT6, APOC3, SELE, VEGFC, PTH, TGFBR2, ALPL, PKD2, COL4A3, CYP2D6, S100A8, UMOD, SPP1, NPHS2, AHSG, NPHP1, WNT9B, CD40, MEPE, GGT1, TF, EGF, FAN1, CLCN5, CCR5, PPBP, GPT, CTNNB1, MIF, CFP, NOS3, FZD5, CCL26, PDPN, HAMP, MEFV, PDGFA, AXL, PAPPA, AHI1, MGP, THBS1, CETP, COL4A4, MBL2, CABIN1, IL2, ANPEP, LRP2, IGFBP3, CFHR5, FGG, PRKD1, BAMBI, VCAM1, PECAM1, ACP5, NPR1, CUBN, CXCL9, FABP1, WNT7B, MAPK1, LIPC, CYP3A5, ENPP1, MAPK9, MC3R, GANAB, ICAM1, CYP24A1, SULT1A3, AGTR1, CRB2, NOX4, FZD2, GSN, NUP160, IL15, XDH, GNAS, AMN, FZD8, ZNG1A, TNFRSF11B, SLC4A1, EDNRA, CRP, CD4, DNAJB11, PTK2, NID1, TGFB2, KIAA0319, DVL1, PDCD1, CXCR3, PPARA, COL4A6, F3, WNT5B, STAT5A, SERPINA1, COL20A1, ITGB1, C5AR1, CASR, NDUFAF6, THBD, AKR1B1, MB, PTHLH, DPP4, CA2, PTPRO, REN, CTLA4, FZD3, CLU, PRKCB, RETN, SLC9A3, MIP, ALG5, WNT1, BGLAP, PAFAH1B1, FABP3, CD274, GHR, COPA, ACTN4, CYP2E1, IL6, NOS1, AOC3, PKHD1, IL10, CGAS, HAX1, WNT3, F10, PAX2, EDN1, HAVCR1, SFRP4, ADAM17, OXA1L, CCL2, LPA, NAGLU, LAMB2, NRP1

Column: 10020_2026_1655_MOESM2_ESM.xlsx-Disgenet-Research_results-Unnamed_6; 10020_2026_1655_MOESM2_ESM.xlsx-Disgenet-Research_results-Unnamed_27
Genes (96): HP, RAPGEF3, HSPA1A, LCN2, SLC22A24, TLR4, VEGFA, UGT1A1, AGER, EPO, KLK1, ZNF644, EDN1, SERPINA1, ORM1, HIPK1, NPPA, CP, LRP2, A2M, HBEGF, AMN, CYP2D6, TFF3, GFER, GPNMB, OCLN, EGFR, IL10, AHSG, THBD, MTHFR, BAX, POMC, YARS1, C3, TLR2, MPO, TNF, SLC11A1, CCT7, ADRB2, B2M, ATP5F1B, SLC22A2, G6PD, NFE2L2, CLU, GSTP1, GSTM2, IGF1, UGT1A9, NQO1, NOS3, INS, BDKRB2, AMBP, TF, HEXB, SPP1, SLC22A12, AVP, AFM, IL20, SIRT1, CRP, KNG1, CCR5, GSTA1, TGFB1, CD44, CST3, CYP2C19, NOS2, GSK3B, IL1RN, IL6, PLG, HPX, PROC, GC, NFKB1, TP53, HAVCR1, IGFBP1, SOD1, EPHX2, FSTL1, ALB, TTR, HMOX1, LRG1, TNFRSF12A, TGFBR1, PPARG, GAS6

Column: 10020_2026_1655_MOESM4_ESM.xlsx-Overlapped_targets-AAK1
Genes (299): VPS52, SLC39A1, ITM2B, PHOX2B, DLGAP2, MTHFD2, MRPL30, TOLLIP, SLC38A5, LRIG3, HOXA13, SAMD8, HORMAD1, MYO6, CNOT6L, TAF9B, SLC12A6, EIF4G2, TCF21, BAG1, ARHGEF7, UBE3A, LNX1, NLGN1, BTG2, PIP5K1B, GJD3, FBXW2, KDM2B, ZDHHC17, TLCD5, DENND2D, NPAS4, USP3, KMT2D, WASF2, ENTPD2, ZFYVE1, ARMC8, ARHGEF28, ESS2, UNC13D, ZFAND2B, GARRE1, ZNF367, ABCD1, NAIF1, PKMYT1, HIC2, JAZF1, SLC22A3, RIPOR2, NUDT4, KDM5A, NFKB1, NOVA1, TASOR, UFM1, RGS20, PLA2R1, QKI, REL, TMEM216, CUL4B, SYPL2, PLEK, STXBP1, CRNKL1, NELL2, KCNK10, ARL8A, CDKAL1, SEC23IP, TDRKH, SLITRK3, EIF5A2, GOSR1, MOSMO, KCND3, MMP16, TMEM120B, KCTD9, STAU2, MXRA8, ERBB4, IGSF1, RNF4, PRKCI, GOPC, PTGFRN, SCN1A, SLAMF1, LCP2, AREG, GRID1, NAA50, GABRA1, SOX5, TNIK, SLC66A2, SYT1, UPK1B, ELAVL1, CELF2, SKAP2, CSF1R, ZBTB8B, SMARCA5, MICU2, RHOV, TMEM218, BCORL1, DOT1L, SIAH2, QPCTL, CAMTA1, RARB, POPDC2, SGCB, TRIP12, GDNF, SNX22, ROBO1, ZKSCAN2, IRAK1, SCGB1D1, ZNF532, SRSF1, LIN7A, LRRC15, KLF7, URB2, PRRC1, CASK, IGF2R, MAFF, SMTNL2, LSM11, DIP2A, IPO7, DUSP16, PRRT2, INTS12, DCLK1, TP53RK, GPC4, RPS15, PSMD3, DLST, KIF26B, SYN1, ADH6, HNRNPD, LIN28A, NNT, BEND4, R3HDM1, ATP7B, PLSCR4, SCN3B, RBM18, LCOR, CHEK2, DCP1A, PAQR5, FGL2, RAP2C, BRD4, NUMB, LTB, CELF1, TMEM50B, SLC10A3, RSPO2, TLCD4, RBM3, CCT8, TRAF6, USP44, SLC2A12, RECQL5, RUNX1T1, WIPF2, PRDX6, ANKRD17, AREL1, DNAL1, PDS5B, KCTD15, SLC39A5, NF2, CD80, RAPGEF5, POLR2G, RIMOC1, MAN1C1, ITPR2, MYBL1, KY, ZNF512B, OTUD7B, FBXO28, SORT1, PRCP, DEPTOR, ADARB1, ACYP2, DEPDC5, RFX7, STAT2, PER1, PGPEP1, TM9SF2, SLAMF8, CEP20, NFAT5, CD28, LRRC8B, STX3, POLR3H, SRRD, ABL2, GSTM4, RNASEL, BCAT2, SPAG9, SP8, HIPK3, RPAP2, CDKN2AIP, CEBPG, NT5DC1, DNAJB14, ATP6V1G3, P2RY1, COMMD2, IST1, PDIA3, UNC13C, BOD1, FAM219A, ERAS, VASN, UBE2G1, ARHGEF18, SLC25A14, NLE1, PRKD2, SPI1, MBD4, UBXN7, MCC, STRBP, DDC, TLR3, TMX4, PTGR2, KIF24, NSD1, DCX, KPNA6, STC1, ANKRD53, CDON, SMAD4, MRI1, SLCO3A1, OLIG1, ZNRF3, PLCE1, KCNJ8, SAMD10, DENND2B, HSPA4L, DGAT2, ZBTB2, TMEM33, CRKL, VTI1B, ERAL1, PPP1R11, SUPT16H, FBXL12, MED13, AFF2, KLF4, SEMA3G, PTPRA, XIAP, LLGL1, ZNF24, MIDEAS, MYO5A, HECA, EHF, FAM169A, PIK3CB, RCSD1, GALC

Column: 10020_2026_1655_MOESM4_ESM.xlsx-String_protein_node_degree-node
Genes (113): POLR2G, ELAVL1, CSF1R, STAT2, SORT1, STXBP1, KCND3, PRKCI, REL, USP3, PDIA3, DOT1L, NF2, SYT1, VTI1B, KDM5A, KMT2D, QKI, TOLLIP, FBXW2, GDNF, LLGL1, DLST, NOVA1, DCP1A, MYO5A, CD28, NFKB1, LNX1, TRAF6, IGF2R, DCLK1, CASK, UBE3A, RNF4, CELF1, CNOT6L, PLCE1, STRBP, DEPDC5, KDM2B, LCP2, COMMD2, PSMD3, PRRT2, TRIP12, SCN3B, AREG, ERBB4, NSD1, RECQL5, LRIG3, SMAD4, MTHFD2, CELF2, RNASEL, SYN1, PLEK, STX3, IRAK1, NUMB, CRKL, SCN1A, SLAMF8, SRSF1, NFAT5, ROBO1, TLR3, EIF4G2, ABL2, ARHGEF28, KLF4, SMARCA5, XIAP, WASF2, SPI1, HNRNPD, RPS15, PIK3CB, ADARB1, GABRA1, WIPF2, NLGN1, OTUD7B, BRD4, SLAMF1, CUL4B, LIN7A, NAA50, ENTPD2, SEC23IP, LIN28A, SUPT16H, ZNF24, UBXN7, DCX, CD80, CCT8, MYO6, MED13, GOSR1, ARHGEF7, UNC13D, OLIG1, SLC39A1, HSPA4L, CHEK2, RBM3, JAZF1, STAU2, ZDHHC17, TAF9B, ITPR2

Column: 10020_2026_1655_MOESM4_ESM.xlsx-Degree-median_filteration-Filtered_targets_Degree_median; 10020_2026_1655_MOESM4_ESM.xlsx-CytoNCA_filteration-display_name
Genes (51): IRAK1, SMARCA5, PIK3CB, ERBB4, CSF1R, UBXN7, ARHGEF7, SYN1, KMT2D, RBM3, DCP1A, DOT1L, GDNF, PLEK, NUMB, UBE3A, SMAD4, SYT1, PRKCI, NOVA1, TRAF6, QKI, LIN7A, BRD4, CD80, TLR3, PSMD3, STAT2, CD28, KLF4, FBXW2, CUL4B, TRIP12, REL, SUPT16H, SCN1A, STXBP1, NFKB1, XIAP, GABRA1, CHEK2, LCP2, HNRNPD, POLR2G, USP3, CELF1, SRSF1, ELAVL1, CRKL, SLAMF1, SPI1

Column: 10020_2026_1655_MOESM4_ESM.xlsx-CytoscapDrug-targes_interaction-Filtered_overlapped_targets; 10020_2026_1655_MOESM4_ESM.xlsx-String_interactions-node1; 10020_2026_1655_MOESM4_ESM.xlsx-String_interactions-node2
Genes (20): CD80, STXBP1, CD28, SMAD4, TLR3, TRAF6, ELAVL1, NFKB1, CHEK2, UBE3A, SPI1, HNRNPD, BRD4, IRAK1, SRSF1, REL, PIK3CB, SYT1, CSF1R, ERBB4

Column: 10020_2026_1655_MOESM5_ESM.xlsx-string_interactions_4-node1; 10020_2026_1655_MOESM5_ESM.xlsx-string_interactions_4-node2
Genes (8): GSDMD, IL1B, IL18, CASP1, NFKB1, IRAK1, ELAVL1, NLRP3
